Paper: PMC10036554 (part 3 of 7)
Source: Rummagene, which extracts columns of genes from supplementary tables. Genes are given as human symbols even where the study used another organism, and not in the table's order.

Column: 41467_2023_37353_MOESM10_ESM.xlsx-Sheet1-Unnamed_48
Caption: used for each cell class at each classification layer are provided in Supplementary Data **7**  Supplementary Dataset 7
Genes (138): NR4A1, KRT6A, PALMD, MEF2C, LYZ, MUC1, MACROH2A1, C6orf132, TXNDC11, MECOM, EGR1, GZMK, LAT, RAB17, PRSS3, TMEM139, CYGB, CFLAR, CST6, TM4SF18, KLF5, ANXA6, LLGL2, SEPTIN1, CAVIN3, INPP4B, KHDRBS3, NPTX1, CYB561D2, IFI16, TMEM154, S100A14, LMAN2, ARHGAP23, MDFIC, MFGE8, BAALC, CD83, VCAN, THY1, RPP25, ADAM12, PRKAR2A, RAC2, PTPRN, SOD3, C1QL1, FBXL17, EIF1B, TNFAIP6, PLAC8, TINAGL1, NKG7, FKBP1B, GADD45B, MALSU1, TBX21, SBSPON, KLRD1, SYT13, IMPDH2, WWC1, PDLIM4, SRGN, PDIA4, COL6A2, CDYL, CMBL, ABLIM1, LST1, NHP2, BDNF, VDR, PRDX4, PDE1C, NF2, CENPV, RUNX1, IL2RG, PACSIN1, PTGES, TBC1D7, TOB1, VTN, LY6K, PRRX1, TRIM2, CLDN11, LDB2, SAV1, NEXN, ENDOV, PGM2L1, CXXC5, TPSB2, PTTG1, CRYAB, ARRDC1, EVI5, NUPR1, GPR87, EFNB2, GZMM, DNER, FCHO1, TCF4, NXPH4, UNC5B, SAMSN1, LIMD2, FIBCD1, DLG1, FAM107B, DDX52, PIK3IP1, PTMS, BIRC3, SOX2, SIRPG, ARHGAP18, CLIC2, MSN, PDE4D, DNAJC19, RBM4, CTSW, HNRNPAB, FASN, TACSTD2, FLNB, BLNK, CPNE8, CLTB, VEGFB, GAS1, NAIP, HOXB2, FXYD1

Column: 41467_2023_37353_MOESM10_ESM.xlsx-Sheet1-Unnamed_49
Caption: used for each cell class at each classification layer are provided in Supplementary Data **7**  Supplementary Dataset 7
Genes (145): KLK1, MUC13, EIF3L, NCAM1, TUBA4A, FOS, TMEM52, LCP1, ITIH5, CYSTM1, ERBB3, C19orf38, POU2AF1, MT1X, CYFIP2, BEX2, DKK3, GPR34, COXFA4L2, MED21, TPSAB1, PKIA, GOLIM4, SOCS1, RAB38, KLRC1, NKG7, PTX3, PRKCI, MGAT4B, ITM2A, IKZF4, FBN1, BEX4, CBR3, ZNF248, CDH2, GPR171, GPRC5A, PRR16, GPX7, GMDS, ASCL2, DSP, PLAC8, CD300A, CNIH1, LOXL3, TPST2, PRSS23, PPARG, TLR2, DUSP6, FAM114A1, RAB25, ARHGEF26, MED20, ZNRF1, FKBP5, CHD1, SIRAL2, DAAM1, PRDX4, PDLIM7, RASSF8, NPW, CNN2, PSMB9, LSM5, VDAC1, ADAMTS9, SPARC, BLK, PPP1R14A, TBXAS1, GMPR, PNP, TMEM45A, G0S2, FUOM, ZWILCH, MCUR1, MGAT4A, LRR1, TGFBI, GPNMB, RAD1, WNT5A, HMGA1, ID1, CNPY3, MYEF2, TMEM40, TMED9, PDGFRA, PDE3B, SNCG, SOX4, PPA2, IER3, RAMP1, ARL6IP5, TM7SF2, MFHAS1, TM4SF1, PARL, AHNAK2, C1QL1, NHP2, GAL, SDC1, UGT2B7, PEX5L, FCHSD2, GATA4, IGFBP7, TSPAN8, SH3BGRL2, MARCHF1, ADAM28, S100A8, GALNT6, APOE, PKP3, IRF4, DOK4, ARAP2, VCAN, LEF1, STK17A, GREM1, CDC42EP3, CTHRC1, SOX9, PCDH17, RASSF4, CD27, CSTA, TRNP1, VAMP5, ACAP1, LAMA3, LY6D, AIF1, LAP3

Column: 41467_2023_37353_MOESM10_ESM.xlsx-Sheet1-Unnamed_50
Caption: used for each cell class at each classification layer are provided in Supplementary Data **7**  Supplementary Dataset 7
Genes (139): ETS2, GJB5, NPAS2, PDLIM1, CD63, CMTM8, C12orf57, RUNX2, MFHAS1, MAST4, EMILIN2, FKBP11, ITGB4, MYL9, SEPTIN1, SAMHD1, KRT13, IMMP2L, MAP1A, GRB7, CKLF, CDH2, HIPK2, POLR2H, HNRNPAB, MEF2C, PRSS27, PDGFRA, VAMP5, CCL5, TMEM134, SCG5, ODC1, APMAP, UBE4A, EPB41L2, CDKN1A, MED20, GOLT1B, NNMT, PRXL2A, DERL1, APBB2, ETS1, PTN, GAL, KLK10, TNFAIP6, EGFL7, PIM2, FKBP10, CDYL, ACTG2, MEX3A, APOD, DMKN, TGFBI, CADM1, ANKRD28, S100A9, BEX1, MRPL14, HERC3, FJX1, L1CAM, AGPAT1, DLC1, PEG10, TMEM233, HSPB1, LIME1, HBEGF, CD14, FOXP1, KAT6A, SMDT1, SLC48A1, BDNF, GALNT7, STON2, GPR132, BIRC3, TGFBR3, ATOX1, STC1, USH1C, BRIX1, TP63, SLC4A3, FGL2, PJA2, FN1, NIPBL, SORBS2, PMEPA1, PTX3, PGM1, PHLDA1, DSP, ADAM28, DUSP4, PLK3, ANXA3, LCP1, STK10, SPARCL1, GPR183, SMCO4, MUC1, KDR, HAGHL, SLC39A4, LRMDA, LSM2, EMP3, APOBEC3G, MT1F, VSIG4, TBX3, LGALS3BP, TMC5, CXADR, UQCC2, HSD17B8, ADRB2, RAMP1, BICC1, H4C3, EPS8L2, TCF7L1, NHP2, TRAM2, WWTR1, GJB3, DHCR24, EHF, LST1, TMEM255B, DNAJB1

Column: 41467_2023_37353_MOESM10_ESM.xlsx-Sheet1-Unnamed_51
Caption: used for each cell class at each classification layer are provided in Supplementary Data **7**  Supplementary Dataset 7
Genes (131): VCX3B, ATP2B4, GCHFR, GOLT1B, RGS2, SEMA7A, HERPUD1, RASA1, KLK6, LPXN, TRIM29, MARCHF2, LCP1, TPD52, ALOX5AP, CLEC11A, PON2, TMSB15B, LYL1, TNFRSF21, PKIB, ACTN4, IL20RA, KCNN4, PXMP2, FGD2, STC2, GNPTAB, ADH1B, LLGL2, CCDC167, DCP2, HMGA1, PHACTR1, RNF130, IGF2, SPDEF, EVA1A, RAMP1, OPTN, ANK3, GAL3ST4, PTTG1, EMP1, UBE4A, SNX18, TNFAIP2, VIL1, IL11, SPARCL1, CCL4, LEPROTL1, S100A14, TBCC, ABHD17A, RNASE1, BIRC2, DUSP5, ITPR2, AIF1, TBC1D4, USP40, BAMBI, MSR1, LYN, FEZ1, LTB, CCN2, INPP5F, UGT2B7, UQCC2, COL4A1, CLDN1, CLEC2D, CHCHD10, CFL2, PXDN, STARD10, TRAM1, AGL, SMIM14, PKP3, KLHL42, CA12, FN1, RNF144B, LIMCH1, CD14, HOXB8, PTGR1, IGFBP7, SLC4A7, GLRX, SOWAHC, DLG1, B3GNT3, TNFSF10, CSTA, SIX1, FUT8, PIP4K2A, TFPI2, HNRNPAB, CRADD, SKP2, PCDH7, MTA2, TPD52L1, TUBA1A, ZNF703, CDKN1A, CAPN1, IFI44, TMEM14C, PARP14, IL11RA, TUBA4A, VCAN, MBOAT7, TMEM14B, ENHO, ELF3, IGFLR1, CALB2, CXCR6, BLNK, H1-4, GAMT, MRPS30, NPDC1, SELENOP

Column: 41467_2023_37353_MOESM10_ESM.xlsx-Sheet1-Unnamed_52
Caption: used for each cell class at each classification layer are provided in Supplementary Data **7**  Supplementary Dataset 7
Genes (131): BEX2, COL6A3, SEPTIN9, LURAP1L, HSPA1A, NR4A3, SFN, CRIP1, SLPI, MAP3K1, EPHB6, SLC35B2, DOK4, TMEM52B, EFEMP1, SLC25A33, XBP1, PFN2, UTP23, LY86, VCX, PSMG4, CDC42BPA, CD69, CCN2, CLEC2B, MARCKS, FGF1, DIAPH1, HVCN1, DNPH1, IL32, LRMDA, POF1B, SOX4, TPD52, AKR1B1, C12orf75, LSM2, KRTCAP3, UCP2, VCAN, PRF1, IKZF3, SMIM22, H1-3, DERL1, GAS2L1, MSI2, LRRC17, TAP1, FAM20C, WDR5, CITED4, FADS2, CTSV, TGFBI, AR, MATK, EMCN, MAP4K4, CLEC14A, ATP8A1, PTGDS, ARID3A, PDLIM7, SERPINA1, RBP7, AKR1C3, RAB27B, ZNF217, TBX3, RGS4, PACSIN1, CENPK, GAS1, CSF1R, CSAG1, RGS3, CNPY3, MISP, CEACAM6, GCLC, TXNRD2, MBD4, SERPINB1, RAB26, BEX1, LAMC2, FABP5, KHDRBS3, CENPW, HES1, MLLT11, AMIGO2, SAMD5, DUSP5, HMGA1, CALML3, RFLNB, TENM2, PIK3R3, NTM, ARPC1A, CD2AP, ARHGAP23, CPNE5, RHOD, SNX2, PTHLH, HOXD8, MEA1, PXMP2, TSC22D1, CYFIP2, PRXL2A, SYDE1, BSPRY, BDH2, GATA3, TBC1D4, GPC6, TNFAIP6, OCIAD2, GSTO2, KCNMA1, SLC22A17, ARAP2, SHISA9, PRRX1, UCHL1

Column: 41467_2023_37353_MOESM10_ESM.xlsx-Sheet1-Unnamed_53
Caption: used for each cell class at each classification layer are provided in Supplementary Data **7**  Supplementary Dataset 7
Genes (132): CDKN2C, LAD1, UQCC2, CES1, ENOSF1, PRKCI, RND3, GSN, LMO7, SPDEF, KLRB1, APBB2, MBNL1, LDB2, SCG5, S100A14, CD14, SPINK1, LAMC1, EEF1G, KRT23, YIPF3, SGK1, SHISA9, RFK, CARD16, IL18, GCHFR, MYO1F, LAMA3, CFI, PLLP, GLIPR1, ANK3, DGKE, TRIB1, CEBPA, CTAG2, GAMT, NT5E, CDH3, GM2A, LTO1, HSPA12A, NHP2, GPR65, THBS1, NMU, GATA3, CSNK2B, MRPL14, RHOF, SSR1, LYPD1, ADAP1, SKAP1, NTM, CD163L1, GDF15, DNPH1, TCL1A, TLCD4, HLA-DQA1, PRSS21, RAB17, RHEB, ARHGAP26, GAL, NAIP, MDFI, TACSTD2, OGFRL1, CLDN3, MEX3A, RAC3, COL6A2, SKP2, UBE2J1, TAGLN, AMIGO2, RRAGD, LOX, APOC1, PTCRA, SRGN, FIBIN, RIC8A, DHFR, LETM2, GOLGA4, CCDC71L, PHLDA1, PMAIP1, TMEM158, CLU, ALDH1A3, SDC2, LEF1, POP7, LY86, F3, BTN3A2, BATF, SFRP2, PERP, BOLA1, PNP, TRIM2, AQP3, NR2F2, TREM2, SIX1, SNAPC1, TSPAN33, TXNDC11, KCTD8, FBXO2, MGAT5, SLC25A4, CD72, SNTB1, SLC27A5, IL6ST, PKP3, CCDC186, DGKA, TSPAN13, SPARCL1, LCP1, GJB3, MAGEA4, SPRY1

Column: 41467_2023_37353_MOESM10_ESM.xlsx-Sheet1-Unnamed_54
Caption: used for each cell class at each classification layer are provided in Supplementary Data **7**  Supplementary Dataset 7
Genes (133): SDC2, RTN1, BAMBI, UBE2J1, LIMCH1, CPE, ARL4A, HEBP2, LAT, BIRC2, MRPL14, S1PR5, RUNX2, EIF5AL1, NFE2L3, PLEKHA2, ARHGEF26, NSMCE1, TM7SF2, TREM1, RGCC, HRCT1, MDFI, DAAM1, PERP, MALL, GPRC5A, DDR2, GNG2, TCIM, CSF1R, NME4, IFITM1, OXCT1, HOXB2, SAV1, PITX1, DDAH1, MTMR11, RNF144B, PTMS, CALD1, COL1A2, PAX5, SRGAP3, PLIN2, SERPINA1, CES1, TNFRSF17, PRDX4, SMURF2, MEIS2, SRGN, CBLC, MACROH2A2, HMGA2, APLP1, SAMD11, SPRY1, LZTS1, TSC2, TRA2B, OGFRL1, CLEC4C, CCDC69, FAP, STX7, ARID5B, TMEM14C, SORBS2, MAPK13, FOSB, DDX10, ST14, TIMP3, MAP2K3, UNC5B, TLCD5, CEACAM6, TUBB2A, ZNF677, TMEM109, SH3BP1, CCND3, HERC3, IGFL2, DPYSL3, EMILIN1, TMEM45A, MBP, LGALS4, AOPEP, VCAN, TSPAN15, IGFBP7, SMIM22, FAT1, POPDC3, NANS, SYCE1L, LSM2, HLA-DMA, CXCL1, GLUL, NUAK2, CD300LB, SYNE4, CD7, PSMG3, FRYL, CTSH, UGCG, CERT1, KTN1, RASSF8, SPTSSB, KLRF1, HMGA1, LMTK3, POLR2F, ATOX1, TRERF1, GZMH, CXXC5, LYPD1, SNAI2, FGF5, CRIP1, AKR1C3, CLU, PKIB, RAB3B, TGFBI

Column: 41467_2023_37353_MOESM10_ESM.xlsx-Sheet1-Unnamed_55
Caption: used for each cell class at each classification layer are provided in Supplementary Data **7**  Supplementary Dataset 7
Genes (135): SRGN, EEPD1, WDR54, COL1A1, PHACTR1, NFIX, KLK3, COL17A1, THOC3, IL11, SEC11C, CA2, MGMT, UVRAG, PYGL, SCD5, PACSIN1, TRNP1, PALLD, CBS, NCOR2, SLC48A1, PMAIP1, IER3, CAPG, BICC1, LYZ, ST3GAL1, ZNF248, CTSZ, MAD1L1, CHD1, CCND3, SMIM14, KIF21A, PDE3B, PPIF, PLA2G7, SACS, HIPK2, LRRC61, NT5DC2, SAMD11, COL11A1, CLEC2B, TNFRSF21, SPARCL1, CSAG1, ATP8A1, CHLSN, RBMS3, SMURF2, CTSL, HEBP2, CNRIP1, COL5A1, FRZB, SFRP2, PPP1R14A, MRPL14, SORCS1, HAS2, HSH2D, TXN, ASB2, GAS2L1, COL6A1, UNC5B, MEA1, PRKCH, AMIGO2, LOX, GZMB, HS3ST3A1, GALNT3, NUDT1, SERPINE1, CAVIN3, TFPI, SSBP2, MGST2, FAM89A, UQCC2, NXN, CKLF, CST7, TBCC, TPD52L1, RAB3D, ANPEP, RRAD, STC2, FXYD3, ZCCHC7, PLIN2, NME1, AGL, BMP7, CCDC6, GPR34, VGF, COXFA4L3, LAMA3, GPX3, IGFBP7, TFAP2A, AP1S3, SH2D1A, YIF1A, PPIL1, MATR3, STX7, FYN, GPR35, HAVCR2, ARL4C, CUX2, CDKN2A, GADD45B, KLHL5, PRDM1, TES, DOCK2, KAZALD1, MYO10, ESRRA, SLC25A22, TIMP4, CLMB, TM4SF18, IFI6, GNPTG, PLEKHB1, CREB3L4, CARD11

Column: 41467_2023_37353_MOESM10_ESM.xlsx-Sheet1-Unnamed_56
Caption: used for each cell class at each classification layer are provided in Supplementary Data **7**  Supplementary Dataset 7
Genes (131): TAF8, PHLDA3, MRPL18, SLC20A2, HOXC10, MFGE8, HNRNPDL, ARHGAP11A, SNAI2, PTCRA, PTGDR, STRBP, KAZN, RAB25, TC2N, CALHM6, HSPB6, TSPAN15, MLPH, PDLIM5, HEBP2, MRPL14, PFN2, AMIGO2, AGR2, SMKR1, PRKG1, LAT, SPARC, GPNMB, CD9, LY6K, PRCP, MGAT5, STK10, BICC1, ABCA7, SAMD3, HTATIP2, RBM27, LARP6, COL8A1, LMTK3, ABHD11, CALB2, SLC15A4, CEP15, CLEC2B, GSTO2, HOXD8, HS3ST3A1, F2R, MALSU1, APOL1, TXNRD2, RNF130, SYCE1L, AR, IFNGR1, CKS2, SYNE2, UBE4A, LST1, PSMG3, PJA2, C3, GPR160, ADM, CDC42EP5, COL5A2, LYPD1, GLDC, EMILIN2, MARCKS, CD2AP, TOX3, CD6, HSPA5, VSIG4, HMGB3, PGM2L1, BMERB1, FGFR4, PARD6B, CLEC11A, AIF1L, EVA1A, HOOK2, KLK2, TSPAN13, FRYL, CTSL, PCOLCE, SPINT1, PPP2R3A, TSPAN8, CENPW, TYROBP, GASK1B, CERT1, PHACTR2, LMAN1, TUSC1, PRNP, CITED2, CAPN1, HMGA1, NFIX, IL6, TSC2, ASAP1, ACP5, PTPRF, ITGA2, AKAP12, RBM4, GZMM, KLRD1, PRTG, CDA, SPP1, LYN, NCAM1, RAC3, PCSK1N, GPRC5A, LUM, CPE, TNNI3, ADAM19, CDH6

Column: 41467_2023_37353_MOESM10_ESM.xlsx-Sheet1-Unnamed_57
Caption: used for each cell class at each classification layer are provided in Supplementary Data **7**  Supplementary Dataset 7
Genes (134): NCF1, PIP5K1A, GGCT, ACSL5, IGFBP2, HLA-DQA1, AKR1C3, GNG2, MTCH1, SCD5, SNX10, TNIK, GPRC5A, IGFBP3, RRBP1, MEIS2, ZNF703, LIFR, MSR1, PPP1R14A, S100A4, KLRC2, EMCN, MYH10, RGS17, GSN, ASCL2, SDC4, MAGEA12, CNPY3, PSIP1, TSPAN11, CD177, CD5, OGFRL1, DCP2, SPOCD1, SPARC, SEZ6L2, FILIP1L, S100P, PDCD1, PLAC8, RAB32, NKG7, SIRPA, LMTK3, HSBP1L1, AMIGO2, SYNE4, PRR15L, SAA1, COMTD1, GADD45G, PMP22, RCN3, MELTF, LOXL2, LIMA1, RAB38, GJB5, INPP4A, RGS2, KLHL23, NECTIN1, NQO2, TNK2, SPATA20, MDN1, SLC26A2, MISP, GRID2, GLS, RAI14, SERPINB1, ALYREF, ARHGAP18, BCL11B, GPRC5B, LZTS1, RAB27B, GZMB, AIF1, MYADM, CLDN3, MARCHF1, PALLD, SACS, MGAT1, LAMB3, IQGAP1, TRAF4, HIVEP3, UTRN, BEX2, HRH2, FN1, CAT, DDX10, HMGA2, ST6GALNAC4, KDELR2, C8orf88, NEBL, EMILIN2, NET1, RHEX, PID1, MGMT, TLCD4, BMERB1, TACC1, LHX1, RHOD, FRS2, SRGN, FSCN1, SERPINE1, HYCC1, KLC3, SWAP70, CRIP2, ITGB4, VCAN, MYC, NAV1, ABLIM3, CHLSN, IL2RB, EIF4EBP1, CCDC71L, NTAQ1, AGL, PRSS3

Column: 41467_2023_37353_MOESM10_ESM.xlsx-Sheet1-Unnamed_58
Caption: used for each cell class at each classification layer are provided in Supplementary Data **7**  Supplementary Dataset 7
Genes (132): CLIC2, PSMG3, FERMT1, PDLIM1, CYB561A3, ERBB3, GTF3C6, RAC3, IL2RB, RGS4, NR4A3, COL5A1, PHPT1, WWC2, TBX2, TSPAN7, TRMT61A, BICDL2, MAD1L1, SOX9, INPP5F, HM13, BDNF, CD19, LOXL1, CHPF, COL18A1, MECOM, LSM5, RORA, TPST1, NEDD4L, EMILIN1, NUPR1, NUAK1, GAL, UNC5C, DIAPH1, MATR3, UCP2, MAP7D1, MROH6, TMED4, RALB, MALL, SACS, CDH13, TIMP3, MCTP2, GPX7, NAV2, LAPTM4B, USP54, COL1A1, AHI1, MT1G, GALNT6, IL6ST, KLRC1, LAIR2, MIA, RAB11FIP1, ST14, EHD4, PPP1R9A, H1-0, CSAG1, SPP1, ICAM2, HLA-DQA2, TBCC, SEMA6D, GPRC5A, TCF4, EEF1E1, G0S2, CLDN4, C1QL1, CPVL, CFI, SCD, PIP5K1A, ARHGAP24, NRG1, PLOD1, FN1, TTC38, BTBD7, HLA-DRB5, KDELR2, GLO1, LY86, ALDH2, SYT12, NR2F1, SYNE1, AKR1C1, PTGES, CLIC3, RBP1, SPECC1, CD36, FABP1, NPM3, PDZD8, PRP4K, BGN, HOMER2, ABT1, VEGFC, CDH3, PSMB9, MTA2, PLAAT4, PHACTR1, MME, SQOR, SGK1, APOC1, SLC20A1, SOCS1, EREG, TCL1A, CCNE1, FBLIM1, ITGA3, DAB2, FABP5, BCL3, MEA1, RUNX2, ICA1

Column: 41467_2023_37353_MOESM10_ESM.xlsx-Sheet1-Unnamed_59
Caption: used for each cell class at each classification layer are provided in Supplementary Data **7**  Supplementary Dataset 7
Genes (135): PPIC, KRTCAP3, WWC2, GBP3, IL18, SYTL3, TLCD5, MAFB, MEA1, NDRG1, KLK6, ABCA1, MITF, PYCARD, CENPW, CAB39L, MAP1B, IL2RB, TSC2, BANK1, RASGRP2, ZNF503, SEMA6A, CYP46A1, ITGAL, ZNF703, SDC2, TCTN3, FILIP1L, FAM241A, SAMSN1, IRF1, NEU1, ATOH8, KAZALD1, TMEM176A, CKB, RASSF4, FOSB, SNX9, COL6A2, ARHGAP26, LMNB2, TENM2, ACTA2, ANXA6, VOPP1, HOXB2, RPA3, ISG20, TATDN1, NRP2, CDKN2A, MORC4, SOD2, APOBEC3G, RNF144B, POLD2, PYGL, CAVIN1, PDLIM4, CARS1, MFGE8, IL7R, ANK2, UGDH, H3-5, FGL2, ACOT13, CTXN1, TNFRSF21, PLIN2, RAB11A, TMSB15B, MTMR11, GRID2, DLC1, RBM27, SERPINE1, ENC1, BIN2, SLC38A5, BEX2, CNPY3, MUC13, CDK6, MEF2C, POPDC3, CAMK2N1, HOOK1, LTO1, TMEM170B, TSPAN13, ERGIC3, KLK10, ATP1B1, PIP5K1A, DOK1, BMAL2, TBC1D30, FLNC, CITED4, RAB25, IRF8, NEBL, COL4A2, SPRY1, TTC39C, BMP4, MRPL12, NRG1, TBC1D10C, MGLL, CD83, VGF, KDELR2, GAL, SERPINE2, KAT6B, STC2, RNF114, MFAP2, PXDN, MRPL14, RAB3IP, ITGA3, CEP15, IRS1, HLA-DMB, MDFIC, F2R, TGIF1, PBX1, GALNT6, CHID1

Column: 41467_2023_37353_MOESM10_ESM.xlsx-Sheet1-Unnamed_60
Caption: used for each cell class at each classification layer are provided in Supplementary Data **7**  Supplementary Dataset 7
Genes (134): TM4SF18, PEX39, GPRC5C, CLDN3, RGS17, MYADM, RAB11FIP1, ID1, PNMA5, ITGAM, CAPRIN2, ENDOV, GPR160, IMPA2, PTGR1, OGFRL1, MRPL14, BACE2, MGST2, CBS, AKAP12, ERBB3, LETM2, TGFB1I1, TRIM38, MDFI, GNPTAB, NEK7, BATF, DDR2, RESF1, RNASEH2B, PLOD3, GNG11, RAB27A, PLTP, IGFBP5, SLC16A3, MLANA, PODXL, GSTK1, PSAT1, HOXD8, EPB41L3, MCTP1, HBEGF, TRIB3, BIRC3, MESP1, RIOK3, NHERF2, CD82, HOXB2, MT1G, EMILIN1, PCDH9, PKIG, TC2N, RARRES1, NME1, CXCL14, CARD11, UGT8, SPAG4, FADD, PPIC, DNAJB9, MED20, IER3, MARCKS, NSUN2, WFDC2, COL1A1, GJB3, CD2AP, TBX2, PODXL2, SCCPDH, SLPI, UNC5C, NUCB2, CST6, SLC38A1, UBE2L6, PPP1R14A, IGF2R, LAMA3, NRARP, TMEM50B, FCHSD2, MAGEA3, NUAK2, PEG10, STOML2, HLA-DMA, MARCHF1, PLIN2, GPNMB, ATOX1, CRIP2, MYB, SDC2, MTMR11, WDR18, CRABP2, FBP1, P2RX5, CDC20, BTG3, PRAME, CCDC69, LST1, CTSW, IL32, GGCT, CLDN4, MRGPRF, FADS3, ARF5, MELTF, TGFBR3, GSN, LRRC17, RBPMS2, SRPK1, GLIS3, MALSU1, IL18, KRT13, SYTL1, CLMB, KLK10, MMP2, GFRA1

Column: 41467_2023_37353_MOESM10_ESM.xlsx-Sheet1-Unnamed_61
Caption: used for each cell class at each classification layer are provided in Supplementary Data **7**  Supplementary Dataset 7
Genes (132): CLDN4, FGFBP1, HLA-DOA, GJB3, PBX1, FGFR4, UBE2J1, COL6A2, CYGB, ANTXR1, CLMB, AIF1, FKBP11, MMP17, TUSC3, CHLSN, DOCK2, CCDC85C, CLU, IL20RA, MGP, CASP1, GAB1, MARCKS, LSM5, CENPN, FOXA2, GGCT, SYNC, ADAMTS6, STOM, ITGA2, ZNF787, HTRA1, PRAME, SLC35D2, EEPD1, NF2, GTF3C6, EED, CXCR6, PPP2R3A, FBXO32, TAMALIN, COL3A1, ZZZ3, PLCXD2, MIA, IL13RA1, CYB561, CTSL, PKP2, CKS2, ITGA5, ADGRG1, PPFIA1, MAL2, TFAP2C, TMEM125, MBOAT7, AMIGO2, H1-4, GAPT, SPOCD1, OXCT1, ADAMTS1, TAGLN, GPC6, DFFA, CD59, PTTG1, EGR1, SPRY1, LAT, SLITRK6, TSPAN5, GRAMD2B, FRS2, CENPW, SNX10, IRF1, MAP1A, DENND5B, ELL2, CSKMT, NBPF19, ZYX, FAM3C, PON2, AR, CSF2RA, UBASH3B, SEMA5A, THY1, NEBL, CD3E, RMI2, UVRAG, HSPA1A, LAD1, JSRP1, NAV1, BIRC3, LIFR, WDR72, BCAM, IMMP2L, MAGEA3, MRTFB, C12orf75, TNFRSF13B, PTDSS1, GRAP2, SLC38A1, MAF, GADD45A, CDH2, CHST12, NAMPT, NRG1, STEAP1, S100A2, TFF3, ZDHHC4, CXCL14, UBE4A, HSPA1B, TC2N, NPTX1, MAPK13, APLP1, PRRX1

Column: 41467_2023_37353_MOESM10_ESM.xlsx-Sheet1-Unnamed_62
Caption: used for each cell class at each classification layer are provided in Supplementary Data **7**  Supplementary Dataset 7
Genes (134): RASSF7, JUP, CCNE1, GPRC5B, RRP36, LMNA, IKZF3, SMKR1, HOMER2, EDN1, BIRC3, IL18, CSF2RA, NDRG2, CHKA, HHIP, HOXA7, PDGFRB, WDR72, SLC7A11, KCNK1, DOK1, HMGA1, DYNLT2B, CKS2, METTL21A, IL6ST, DHCR24, PTDSS2, BICDL2, ANK2, SACK1H, DENND5B, PRTG, TFF1, SYNGR2, SLC25A33, SKA3, NPW, FBLN7, NMU, SPOCD1, ATP6V0A2, NSA2, UACA, CD3D, FADS3, ST6GALNAC1, SMIM22, CDH5, CRIP2, ANPEP, CAPN12, CCL4, GCHFR, PLTP, GLS, RHOF, BOK, FOSL1, IFITM2, VGF, MEIS3, HSPA1B, RAB3B, DPYSL3, NES, CXXC5, SAMHD1, SPART, LTO1, USP54, SAMSN1, ATF7IP2, PLEKHA2, HYCC1, COL5A2, IL3RA, NAMPT, HMGA2, DLL3, TRIB3, POLD2, CTNNAL1, GCSH, CDCA4, RRAS, MDFIC, YES1, TNNT1, ASS1, CREB3L2, TSPAN13, S100A4, STK10, TNFAIP6, PXDC1, LSM5, NEK7, STK17A, EDIL3, SPINT1, PLOD3, TNNI3, PSMG3, CCN2, ENG, TSC2, STX7, FKBP2, MYDGF, EGR1, EPHB2, TACSTD2, NR4A2, ITGB7, ARPC1A, STC2, SEPTIN5, TMEM158, MITF, CNPY3, H1-3, SPOCK1, FSD1, CREM, SCAMP5, CLDN1, IRX3, CENPW, METRN, IFNGR1, RARS1, FAM114A1

Column: 41467_2023_37353_MOESM10_ESM.xlsx-Sheet1-Unnamed_63
Caption: used for each cell class at each classification layer are provided in Supplementary Data **7**  Supplementary Dataset 7
Genes (126): SPAG4, APIP, GNG11, ACTA2, MAGEH1, KIF21A, GLIPR2, RBMS1, GZMH, CNRIP1, MARCHF6, MYBL1, NUPR1, MECOM, STING1, TMEM176B, DNAJC1, CYBRD1, FGF18, SLC22A17, CDCA7L, DAB2, SSX1, CMIP, WFDC2, KDELR2, TBX21, DUSP16, CNPY3, AKAP12, AKR1C1, OGFRL1, C9orf152, SLCO3A1, IGFBP6, MLANA, NOPCHAP1, TCP1, SMIM3, SIRPA, DKK1, PTX3, RNF24, CIB2, CSF3R, ABHD8, SLC39A4, PDAP1, C2, POLD2, DPYSL3, SAA1, NRARP, WWC2, CD79B, LRRC26, UGT8, ATP6V0E2, CLDN3, G0S2, CD81, BACE2, DNAJB4, PLEKHA2, HRH2, TMEM45A, PDIA4, IL11RA, RHOF, TRIM2, CD3G, CD79A, AP1S2, EDIL3, CREB3L4, RGS17, HOXB3, RHOV, SLC2A8, OFD1, CDK6, BUB1B, COL1A2, TFF3, BAG2, CBLB, MEF2C, ACAP1, GADD45G, INHBB, SGK1, RAB25, AHI1, SLC7A11, POP7, TBX2, CDKN1A, P2RX1, LAMB3, RAB32, IL7R, MYO1G, MRPL46, HOOK1, UBR2, ASRGL1, POU2AF1, AKR7A3, GLIS3, SIGIRR, DAXX, ABCA7, PRKACB, UPP1, STK38, NMU, ACER3, CBR3, PPP1R14A, NNMT, PEG10, EPAS1, IGFBP4, SLC2A1, MBOAT2, FST

Column: 41467_2023_37353_MOESM10_ESM.xlsx-Sheet1-Unnamed_64
Caption: used for each cell class at each classification layer are provided in Supplementary Data **7**  Supplementary Dataset 7
Genes (138): ICAM2, MALSU1, TNFAIP8, MAP9, UNC13D, VAMP8, BEX4, EGFR, PRP4K, IGF2BP2, PDE4C, PKIB, PPARG, HLA-DMA, TESC, GZMB, COL21A1, CDK5, ZBTB16, TUBA1A, CNPY3, AKR1C2, DKK1, MET, UNC5B, IL6ST, KLHL23, IGFBP7, PTDSS2, KLF5, AEBP1, BST2, AIF1L, KDELR1, DUSP5, AK4, CA12, TSC2, MARCKS, HLA-DQA1, TAGLN, COL12A1, CEP164, ADAMTS6, EMILIN2, AKR1C3, TCF4, CDCP1, MEIS3, TBCC, TBX3, PPP1R18, UCP2, ST6GALNAC1, LTBP3, NRP2, FAM241A, HAUS2, ISG20, POP7, MCTP1, HIPK2, NHP2, SOD2, ALDH1A3, ENOSF1, SLC26A2, NFIA, CLDN4, PRDX4, TUBB2A, SELENOP, ANXA3, ID3, NT5E, TINAGL1, PKIG, CD74, NR4A3, TFDP2, AGR2, PLCB4, APOE, DCDC2, SLC43A1, IKZF1, ARID5B, CD300A, COL6A3, PDGFRB, ZNF217, TCP1, GJB3, SMIM19, CCDC9B, CCR7, STC2, MAFB, CFAP251, COL1A1, ITPR2, PCCA, TMEM176A, ETV6, CD2AP, SLIT3, GLIS3, PRSS3, CD59, HRAS, SERPINE2, AP1S1, GAB1, SNX9, TRPM3, NRN1, CMTM5, HIF1A, LPAR1, F12, ABCC3, TMEM144, DHRS7, PTTG1, PHF3, GPM6B, CHLSN, ETS1, NFE2L3, CFP, C12orf75, FGFBP1, CCT6A, TOB1, SMPD3, APIP, MMP17, RBP1

Column: 41467_2023_37353_MOESM10_ESM.xlsx-Sheet1-Unnamed_65
Caption: used for each cell class at each classification layer are provided in Supplementary Data **7**  Supplementary Dataset 7
Genes (130): NDUFAF6, FYN, MARCHF1, NUAK1, NDN, NLGN4X, PAG1, MDFIC, KRT80, PHGR1, LAMC2, HOXA7, SLC2A8, CD27, GIMAP7, BCAT1, POPDC3, ABHD12, BIRC5, ITGAE, SLC26A2, PDE4B, PDLIM1, HOXD11, LPAR1, PKIG, LYZ, QKI, ADAMTS6, ACTN1, MLLT3, FSCN1, TMEM158, TAGLN, MRPL18, METRNL, PHEX, BIRC3, RRM2, WWC2, NME4, RARRES2, ARHGAP27, SPARC, ACP2, DLL3, JUND, SAMD9, HSPA1A, SPAG4, GGCT, FST, RHOF, GNG2, LAMA3, CDCA2, MELTF, RAB20, FGF18, CALML3, MRPL23, HLA-DQB1, OGFRL1, SIGIRR, TMEM176B, SACS, WAS, ABCA1, L1CAM, SULF2, MT1A, OSMR, MPV17, PECAM1, ID2, HSPA2, OXCT1, NES, CTSH, TUBB2A, LAMA4, TRIM2, AP1S1, TRPS1, FAM107B, RBM38, ARPC1A, SDF2L1, CD82, APOC1, DHX33, SYK, GPM6B, ARHGEF2, CYBB, PPIC, ALDH1A1, SOX11, PTPN11, SFRP1, SERPINF1, SLC20A2, POLR2J, EREG, MEST, SNX2, SIRPG, MSH6, TMEM170B, SMIM22, SLC39A6, CCT6A, MRGBP, ZFR, APBB1IP, ZDHHC4, CCDC69, FGFBP1, PEX10, PIM2, IDH2, IFNGR1, MBP, CCDC57, PODXL, SKAP1, TRPM2, SLC35H1, PLTP, HNRNPAB

Column: 41467_2023_37353_MOESM10_ESM.xlsx-Sheet1-Unnamed_66
Caption: used for each cell class at each classification layer are provided in Supplementary Data **7**  Supplementary Dataset 7
Genes (131): TAF7, SOCS3, NAB1, BUB1B, TFPI2, CD7, TSPAN13, MTHFD2L, HSPA1B, SYNE1, EGR1, TCEAL4, NAMPT, FUT8, MYL9, RIC8A, SPOCK2, PKIB, CDH1, UCP2, KIAA0040, EXOSC4, ID2, PELO, SKAP2, ADAMTS1, HAGHL, SGK1, LOXL2, PLAU, PTBP3, PLEK2, COL6A1, KRTCAP3, TRIM38, CD40, IGFBP3, SPOCK3, SEPTIN8, FBXO8, MAGEA12, KDELR2, BCL7A, PIR, ZG16B, HOOK2, BCLAF1, NRXN3, GAL, FAM174B, ASB1, CATSPER1, ZNF644, POPDC3, CDCP1, PRDX4, HLA-DMB, TNFRSF21, SPDL1, ENOSF1, NPTX1, P4HA2, SOX4, PTGDR, ARPC1A, RCN1, TBX3, CTHRC1, MACROH2A2, PEX39, TMEM144, TP53, DDAH2, DSP, VAMP5, TNNT1, VEGFA, UBR2, RASD1, IL2RG, AMIGO2, STX18, RPA1, MAGEA4, BCAM, FGF2, HPGD, CDA, SLC3A2, COL7A1, CERT1, VCAN, PLXNA4, AQP3, COL17A1, FOSB, CYBB, FKBP11, BICC1, PDAP1, IRS1, TOLLIP, IL20RA, OAS1, UGDH, TACSTD2, AP1M2, OAZ3, IL13RA1, PKP2, GSN, PLA2G12A, SH3BGRL2, STX11, SACK1A, DUSP1, MDN1, NR1H3, LSM5, WDR45, LAMA3, CAMK2N1, LPAR1, CST7, CD70, CLN6, BLNK, VSIG4, C6orf141, PLOD3, PARVB

Column: 41467_2023_37353_MOESM10_ESM.xlsx-Sheet1-Unnamed_67
Caption: used for each cell class at each classification layer are provided in Supplementary Data **7**  Supplementary Dataset 7
Genes (131): POP7, PDAP1, PLCXD2, LIMCH1, APMAP, CKB, ENG, EFEMP2, AP1S2, COL6A1, IFNGR1, MGP, BSPRY, AURKA, CYP1B1, FBXL7, POLD2, NAA10, DDR2, EPB41L3, NRP2, BEX2, BCAS4, MTA2, MALSU1, GATA3, PDCD4, CDH3, SPP1, HEBP2, TP53I3, CD69, KLF4, PBX1, SOD2, LIMD2, CPVL, MARCHF1, GALNT18, GEM, CENATAC, KCNMA1, PTX3, TC2N, BAG2, ID4, METTL8, EREG, VSIR, IFI16, PRKCH, F3, RNF144B, SOWAHC, MARVELD1, VCAN, NFE2L3, ANTXR2, MAP4K5, SPATS2, TM7SF2, STOM, IRS1, NEK8, PRP4K, CLIC2, COL12A1, MAP1A, BMAL2, FLT3, IGFBP2, MIMS2, GGCT, FBXO17, ACAT2, PHACTR1, HOOK2, ATP6AP1, REPIN1, PCBP4, SPARC, MDK, CD9, MAL2, ZNF467, LAT, ELMO1, ARMCX3, TPD52L1, LAD1, CDKAL1, ADIRF, ABHD12, FOXN3, HSPA1A, AEBP1, ALDH3A1, SERPING1, TTN, LRRC61, TMOD3, MYOM2, TMPRSS2, FLYWCH2, PRIMA1, SLC2A3, CLMN, NRN1, SCG5, TLCD4, AP1M2, COL4A1, RUNX2, RNASEH2A, POLR2J, NR3C1, TMEM88, PLA2G2A, HILPDA, PRDX2, MISP, HMGCR, OGT, DUSP9, ETV4, PPIL1, HLA-DMA, CALB2, COL6A2, H1-4, SAMD11

Column: 41467_2023_37353_MOESM10_ESM.xlsx-Sheet1-Unnamed_68
Caption: used for each cell class at each classification layer are provided in Supplementary Data **7**  Supplementary Dataset 7
Genes (133): CD68, ENG, PNRC1, RNF141, RGS10, ADAMTS9, SNAPC1, FBLN1, QKI, HVCN1, DSG2, GRAMD2B, ETFA, AP1S1, GNG7, GADD45G, UBE4A, AOAH, POLR2J, WNT5A, AXL, MXRA7, RASSF4, LRRC26, RAMP2, FST, PLAT, RAB32, IGFBP3, GGT5, GZMM, ADAM28, AKR1C2, TBX2, LRRC61, FAM3C, NCOA3, CCZ1, CD63, PCSK1N, NRN1, NRIP1, UQCC2, HHEX, ENDOD1, CLMB, POF1B, CLEC11A, PPFIA3, MDFIC, FADS3, STARD10, PTHLH, PNOC, EGFR, HSPA1B, MPP1, IGLL5, TMC5, RAB31, RMI2, EIF4EBP1, CRABP2, MS4A4A, SPOCK3, RFLNB, NSUN2, SPON2, NMB, PTN, POP7, LSM5, EVA1B, GATM, TUBB2A, SMIM22, SNX10, SSRP1, BTC, AMIGO2, NCEH1, FKBP5, DNAJB1, LY86, CXCR3, RALB, STX3, SAMD5, ZNF677, TRAF4, LPXN, SPHK1, UTRN, SAPCD2, NFKBIZ, ALCAM, GRB7, RAB27A, DHCR24, SYNE2, SLCO4A1, SLC25A23, LAMB3, PAG1, NEDD9, MEIS2, PLAU, CDK4, C6orf141, APIP, GGCT, COL3A1, PIK3R3, MAGEA3, TAPBP, CDC50B, CORO2A, COL1A2, NAV2, DOK2, ZBTB32, OLFML2A, STK38, SRGN, GAS6, EDN1, TREM2, HYOU1, ZSWIM6, MSH6, MCCC2, DYNLT3, MEST

Column: 41467_2023_37353_MOESM10_ESM.xlsx-Sheet1-Unnamed_69
Caption: used for each cell class at each classification layer are provided in Supplementary Data **7**  Supplementary Dataset 7
Genes (137): HMGA1, TGFB1I1, PLOD3, CTSB, SLC43A3, TXNRD1, PLOD1, TMEM52, VCAN, MTAP, GAL3ST1, HSPA1A, GNA15, DHRS3, MOSPD1, PTX3, CD27, THOC3, LOXL2, RASSF8, COL1A1, PEX10, LDOC1, GPR65, ALDH1A3, GLIS3, POLR2J, GLS, ASPH, REPIN1, ABHD17A, PLCD3, ESYT1, TUSC1, ZNRF1, VAMP5, CYSLTR1, HOXB3, FOXM1, PARVB, PARD3, CCNB1IP1, ZDHHC4, C1GALT1, NCF1, MYH10, UCHL3, TM7SF2, DOK4, CDA, ARHGEF26, TM7SF3, GPR183, SRPX, ASPA, TP53I11, KLC3, ARID1B, MB, STMN1, CCT6A, POLD2, LAMC2, PLEKHF2, LGALS3BP, SLCO2B1, PDCD4, TINAGL1, TRAM1, HAVCR2, NRARP, ARHGDIB, BMAL2, PPP1R1B, LAMA4, CCDC57, FLT3LG, PLLP, FCER2, IGF2, SMURF2, RAC2, CBS, CDKN2C, PRDX4, MAFF, SPHK1, SNX10, SEZ6L2, APOL6, CPVL, MYBL1, FOXP1, TIMM10, IGF2BP2, DPYSL2, ALDH2, BCAT1, CAV2, ITGA6, TREM1, COL12A1, SIGIRR, CLDN1, COX11, HTRA1, NDN, TNFAIP2, PHF3, CALU, CD83, LAPTM4B, FBLN1, IL3RA, NEDD9, FKBP11, MLEC, LSM5, KRT5, LYPD6B, PLAU, CD81, H1-1, FRMD6, ERN1, TXNIP, SLC26A2, HOMER3, EPSTI1, RASGRF2, SEC14L1, CEP78, FBXL7, THBS1, GDF15, CATSPER1, HSPA2

Column: 41467_2023_37353_MOESM10_ESM.xlsx-Sheet1-Unnamed_70
Caption: used for each cell class at each classification layer are provided in Supplementary Data **7**  Supplementary Dataset 7
Genes (128): PLAC8, MCU, CAV1, CDCA7L, CAV2, EVA1A, NPDC1, HSPA1B, MSR1, HLA-E, SKAP2, ATAD2, OFD1, CD320, MRPL14, RAB11FIP1, CD83, CLDN1, MATK, SKP2, TIMP3, ARHGAP27, TMEM158, SPRY1, ADAM12, HMGA2, DKK1, SPARC, CD248, PLA2G7, PPP2R5C, NDRG2, KLK1, S100A9, DHCR24, TXNIP, SFTA2, TLE4, COL10A1, MARVELD3, NOSIP, MAP9, BCAS4, MORN2, NES, NSMF, FABP5, SNX18, SLC39A4, CLN8, FGF1, LY96, IGF2, ZSWIM6, TAP1, GJB1, TMBIM4, LOXL2, MBNL2, CCT6A, KAZALD1, GPX3, EHD2, SNORC, TMED2, CHCHD3, ZNF703, EDIL3, TPBG, FYN, LAPTM4B, MAGED2, KLRB1, GSTO2, PHACTR1, MMP16, TAGLN, MBOAT2, HSPA1A, TENM2, PLP1, CDH3, MRS2, CDK6, UCHL1, USP54, YKT6, LCN2, FGL2, ATP6V0E2, NT5E, EPSTI1, CLSPN, NREP, CCNB1IP1, SPATS2L, RFLNB, FADS2, PRKACB, AKT1S1, DHRS3, SMIM5, NXN, FBLN1, LIMS1, SEPHS2, POLD2, IRS2, PHLDA2, PPP1R14B, VAMP5, MEIS2, FBXO17, PRSS3, AOAH, PMP22, HOOK2, VPS13A, CCDC80, CLDN6, STAM, ID2, FRMD4A, DDAH1, DEK, PIM1, HMGB3, NIBAN3

Column: 41467_2023_37353_MOESM10_ESM.xlsx-Sheet1-Unnamed_71
Caption: used for each cell class at each classification layer are provided in Supplementary Data **7**  Supplementary Dataset 7
Genes (130): HS3ST3A1, TPD52, CEP44, CEBPD, ACAA2, LCP1, PIK3IP1, PMEL, CSAG1, CDCA4, ZNF644, EFNB2, FSTL1, GAMT, YEATS4, NREP, SMS, ESRP1, PRKACB, TUSC3, EFNA5, LAMA2, CD22, TIMP3, SLC39A4, RAB3B, SOX11, HSPA12A, LLGL2, RGS17, MRPL11, MAGEA12, MT1F, PRKCA, ITGA3, ARPC1A, HSPA1B, DKK1, KRT81, TRIM38, G0S2, ALDH1A1, PDZK1IP1, GNG11, CLMP, FCHO1, CAV1, TCEAL3, CPVL, MYO1F, CDC50B, ALG5, GLIPR1, VCAN, ISG20, TRMT61A, LAMC2, PRSS21, P4HA2, TYMP, NLRP1, AKR1B1, IL3RA, CCL2, ASAH1, CD59, S100A8, PLA2G12A, RAB11FIP1, RAB25, PLAT, CDKN2C, HNF4A, DERL3, SPOCK1, PPP1R14A, LRMDA, FGFR1, CD36, CCT6A, OSTF1, PGM2, SIRPA, MARCKS, REEP3, KDELR3, FGL2, MYO1G, LAMA4, PTHLH, LPAR1, HOXC6, GPM6B, MYO10, ATP2B4, EMC9, SEL1L3, NAA10, RORA, CITED1, CDC37, MAL2, COL5A2, TMC5, NPC1, VNN2, CFLAR, KLHL23, LDAF1, NOTCH4, MAN2A1, MYO1B, MRC1, IRX3, CLEC2D, U2AF1, ID2, PKP3, MCCC2, MTHFD2, SCG5, CITED4, ARHGAP5, C6orf141, RBBP8, MAP1B, CENPW, CCND2, CRIP2, SGCE
